Paper: PMC11905707
Gene lists read by software from the paper's tables and supplementary files (Rummagene). Names were converted to human gene symbols, whatever the organism studied; row order is not kept.

Column: 12864_2025_11419_MOESM2_ESM.xlsx-Table_S3-Unnamed_1
Genes (65): WNT4 AXIN1 ESPL1 ITPR3 TBL1X SMAD4 CDC27 TDRD6 CYP19A1 BMP6 DVL2 TERB1 CNOT1 CDK2 PARN GDF9 TDRD9 ITPR1 PTK7 CPEB3 TPPP3 TRPM1 WNK2 WNK1 GTSF1 POSTN TDRP FMN2 FGF23 XIAP HMOX1 SGO2 TBX1 FGF7 NLK FBN1 FHL2 EP300 PRDM9 DEDD BRCA1 ISL1 MMP19 NSD1 SGO1 TDRD1 SMAD3 TIMP3 RNF17 BRDT CHD8 LUM ZP3 CCN3 SRC LIMK2 TYRO3 PRLR RSPO1 BMP15 STAR SOX9 COMP PIAS1 PAQR8

Column: 12864_2025_11419_MOESM2_ESM.xlsx-Table_S4-Unnamed_1
Genes (76): ISL1 SRC BCL6 SMAD3 PAQR8 TBX1 EP300 FHL2 BRDT GTSF1 FBN1 SPMAP2 STAR MLH1 SMAD4 LEF1 CNOT1 TDRP PTK7 WNK2 FGF23 MYC MMP19 CCNA1 TAF4B CHD8 ZP3 CPEB3 PRLR PARN PIAS1 SOX9 FOXH1 ADCY9 NSD1 CUL1 MCM9 BMP15 TYRO3 CDC27 GDF9 FGF7 CCNE1 DEDD TRPM1 DVL2 BRCA1 TIMP3 TERB1 TDRD1 ING2 LUM TACC1 COMP DMRT1 TDRD7 NLK HMOX1 ZP4 XIAP GMCL1 ITPR1 FMN2 TBL1X INVS AGO4 LIMK2 CCN3 PRDM9 PLCB3 WNK1 ESPL1 CDK2 AXIN1 ITPR3 RSPO1
